Source: Rummagene, which extracts columns of genes from supplementary tables. Genes are given as human symbols even where the study used another organism, and not in the table's order.

Genes (5): BRAF, RB1, MSH6, TRAF3, TP53
Column: BNEO_NEO-2024-000226-mmc1.pdf-6-Unnamed_3

Paper: PMC12182852
